Paper: PMC9374747
Source: Rummagene, which extracts columns of genes from supplementary tables. Genes are given as human symbols even where the study used another organism, and not in the table's order.

Column: 41598_2022_17964_MOESM6_ESM.xlsx-Motif-Unnamed_1
Caption: of gene expression time courses together with a transcription factor database TRANSFAC15,16. See Figure **S5**  Supplementary Information 6
Genes (51): DBP BCL6 BBX CTCF RBPJ TRIM28 HIC1 ING4 HMGA1 PPARA KLF4 ZNF263 ZBTB14 MECP2 SP100 MAFA SP1 RELA HOMEZ ZFX TCF3 REST CREB1 NR3C1 PATZ1 POU6F1 NFATC2 STAT1 RFX1 HSF1 FOXO1 NF1 SIX1 SMAD4 EGR1 NFIX KLF6 YY1 RREB1 MAZ XBP1 BPTF GLI1 TP53 USP7 MAF HES1 ZBTB16 PPARG CEBPA GTF2IRD1
